Gene lists read by software from the paper's tables and supplementary files (Rummagene). Names were converted to human gene symbols, whatever the organism studied; row order is not kept.

Genes (10): CALML3 DCP1A GAPDH HDLBP HPRT1 PARVA RPN2 SRP9 TUBA1B YWHAZ
Column: 1755-8794-3-36.nxml--Gene_Name
Caption: Superscript III and random hexamers (Invitrogen). Three μl of cDNA mix was added to **1**  PCR Primers used for semi-quantitative real time PCR validationCALML3DCP1AFAM18B2HDLBPLOC644604PARVARPN2SRP9TUBA1BGAPDHHPRT1YWHAZ

Paper: PMC2927474
